Gene lists read by software from the paper's tables and supplementary files (Rummagene). Names were converted to human gene symbols, whatever the organism studied; row order is not kept.

Genes (34): ABTB1, ABTB2, ABTB3, BTBD10, BTBD16, BTBD17, BTBD18, BTBD19, BTBD2, BTBD3, BTBD6, BTBD7, BTBD8, BTBD9, CCIN, GMCL1, KLHL28, NACC2, SLX4, ZBTB10, ZBTB11, ZBTB12, ZBTB16, ZBTB2, ZBTB3, ZBTB4, ZBTB44, ZBTB46, ZBTB5, ZBTB6, ZBTB7A, ZBTB7B, ZBTB8A, ZBTB9
Column: IJG2014-865065.nxml--Subfamily
Caption: collection. As a result, 56 BTB protein genes were retrieved from the silkworm genome (**Table 1**)  Inventory of BTB protein genes in the silkworm genomeBTB onlyBTBD2BTBD3BTBD4BTBD5BTBD6BTBD7BTBD8BTBD9BTBD10BTBD11BTBD12BTBD13BTBD14BTBD15BTBD16BTBD17BTBD18BTBD19BTBD20BTBD21BTB-ANKABTB2BTB-BACKBBTB2BBTB3BBTB4BBTB5BTB-BACK-PHRBBP2BTB-BACK-KelchBBK2BBK3BBK4BBK5BBK6BTB-KelchBTB-ZF (C2H2)ZBTB2ZBTB3ZBTB4ZBTB5ZBTB6ZBTB7ZBTB8ZBTB9ZBTB10ZBTB11ZBTB12ZBTB13BTB-ZF (FLYWCH)ZBTB15ZBTB16BTB-HTHHBTB2MATH-BTB

Paper: PMC4033408
